Paper: PMC9928587
Gene lists read by software from the paper's tables and supplementary files (Rummagene). Names were converted to human gene symbols, whatever the organism studied; row order is not kept.

Column: 41556_2022_1072_MOESM16_ESM.xlsx-b_b_cell_node_decoder_weights-Unnamed_0; 41556_2022_1072_MOESM3_ESM.xlsx-Supplementary_Table_3-Unnamed_0
Caption: cell type (Fig. 2d, second row; for all cell types, see Extended Data Fig. **1**)  Supplementary Tables 1–15. Each tab is a Supplementary table, and descriptions and captions are provided in the tabs
Genes (84): PSMA4, IRF8, RICTOR, PSMD14, RASGRP3, CD19, MDM2, CREB1, STIM1, PSME2, CYBA, AKT3, PIK3AP1, PSME4, TCF4, SH3KBP1, CDKN1B, FOXO3, TSC2, AKT2, CXCR4, IRF1, GALNT2, PLCG2, NFKBIA, CHUK, BCL10, TRIB3, BLK, ORAI1, PLCG1, PSMD12, ITPR3, PIK3CD, CD79A, H3-3B, PTEN, SHC1, IKBKB, GSK3A, FBXW11, HLA-DMA, CBL, FYN, RGS2, CASP9, PRKCB, MT2A, IFITM3, CD74, GSTO1, SOS1, MALT1, KRAS, FOXO1, PSMA6, CD79B, ITPR2, NFKBIE, RPS12, NCK1, SYK, CDKN1A, RASGRP1, THEM4, NFKBIB, PSMD1, HERPUD1, GBP4, AKT1, RPS5, NR4A1, CARD11, PIK3R1, PDPK1, PSMB9, BLNK, CBLB, BTK, SOCS1, LYN, REL, PSMC6, IKBKG

Column: 41556_2022_1072_MOESM16_ESM.xlsx-c_node_2_decoder_weights-Unnamed_0
Genes (440): C5AR1, CXCL3, MGST1, C1GALT1, CD3E, CALR, IRF2, IFNGR1, FASLG, CTSA, ANXA1, GNAI2, EVL, RIT1, TINF2, CAP1, PF4, DAB2, PLAAT3, CYP1B1, CASP10, CHMP4B, GMPR, CHPF2, CHST2, RIGI, RPS8, PAPSS1, CASP3, ATP1B3, EIF3A, CD47, FDPS, SELL, PLIN2, ACTN1, JUP, ATP6V1B2, PFN1, PRKCE, PPBP, PANK2, ACADVL, IFI35, PTGS1, RPL23A, MAPK13, MKRN1, B3GNT2, GPR68, PGAM1, CX3CR1, PRKCH, TRIM25, SLC38A5, CYBA, RHOG, ATF3, RPS6KA1, UBE2F, MOV10, CFD, HERC5, MGAT1, HSPA5, CDS2, EIF4E, ROCK1, SERPING1, PLEC, MMP9, MAD2L2, HLA-DPA1, PSAP, DOK1, LPCAT2, RPL3, BRCA2, TATDN2, MX1, PYCARD, POLD4, DOCK5, SLC8A1, RPL14, ACAA1, CTSZ, TXN, CXCL1, RGS19, RXRA, RAD9A, NMUR1, FOS, MX2, NUMB, S1PR4, ITGA5, CD3D, MEF2A, PNP, CCL5, IRF7, AKAP13, PRLR, CD9, CHMP5, GNGT2, CAPZA2, NADK, CTSS, H2BC12, ARAP2, TUBB, SCT, LILRB1, CFLAR, HMGCR, CACNA1A, GBP1, ABCD1, BSG, PMAIP1, RTN4, MEFV, GLA, SH3KBP1, MAX, FDFT1, HLA-DPB1, PLAUR, TANK, OAS2, PREX1, MAP3K8, OASL, ARHGEF3, TPM4, SMS, LYN, CEBPB, FCGR1A, CD274, NUP42, LMNB1, RPS19, HMOX2, LILRB2, ARHGAP25, ALCAM, RPS24, KCNJ15, RBPJ, TAP1, HBEGF, GTF2E2, UBA7, H2AZ1, SRGAP2, TAGAP, PACS1, APPL1, HLA-DMA, SOCS1, ACTA2, OAZ1, AP2S1, TLN1, PSENEN, RIPK2, SNX2, VCAN, EXT1, PSMB9, RPS5, LAT, MYC, CCR5, OAT, CXCL2, CD14, VEGFA, MARCKS, NT5C2, CKB, IL1RN, C3AR1, TNFAIP3, REL, PDIA6, ITGAE, ZNF528, CKS1B, GPAA1, PSME2, FTH1, DYNLL1, TGFBR1, DHX9, ZFP36L1, CASP8, CD55, CNDP2, FYN, POLR2B, PHAX, EIF2AK2, TNFSF10, CDKN2D, DDB1, LCK, BLNK, IL7R, RPL5, IGFBP4, HMOX1, RPS23, GAPDH, CTSB, NCOR2, AQP3, ZBP1, IRF3, PIGG, CASP7, LIMS1, DOCK8, VASP, XCL1, BID, IFIT1, HK2, GPCPD1, KIFC3, SLC2A3, PLEK, THBS1, CXCL16, NEU1, IFIT2, RASGRP3, TMSB4X, STX3, PMEPA1, RPS3, TGFBI, GZMB, PML, EXOC6, HSP90B1, TPM1, EXOC1, SPHK1, ARF3, TBXAS1, GATA3, SF3A1, HSP90AA1, UBE2G2, TPM3, KCNAB2, UNC93B1, PTPRC, HSPB1, CCR7, ATP6V0B, CTSH, XAF1, NSF, RHOF, CYP27A1, ZFP36, IFIT3, XRN1, VIM, ATP11B, MALT1, RPS18, CASP1, ARRB1, GNB4, ARRB2, CCR1, GLRX, PIK3AP1, STK24, JAK2, SLC16A3, JUNB, CD86, DOK2, IFNGR2, OAS1, CD151, H3-3B, RPL38, GBP5, PSTPIP1, CD63, PRKCZ, SMOX, FFAR2, EXOC2, CD2AP, LGALS3, CXCR4, RPL31, PSMA4, EHD1, AIM2, IFI6, TIMP1, H2AX, PTPN6, RHOC, NDUFV3, ORAI1, NBN, PAK1, IFITM3, CHST12, RPS12, IFIH1, UBE2Z, RPL34, BAK1, ACTN4, MYD88, IL2RG, PDE7A, GTF2B, CNTRL, CCNH, C1QB, RALBP1, PANX1, CYSLTR1, NFKB2, ITGB1, AQP9, MGLL, RPL10A, SLC11A1, PSMD14, MT2A, FBXO6, ARHGAP18, CCL4, JUN, GBP4, DCP1A, RPS21, UCP2, RALB, FKBP1A, STX11, SLC3A2, AP1S2, CTSC, CYBB, SLC7A7, NFKBIA, PIK3R1, PDXK, IFI27, CD58, ISG15, ISG20, TKT, STAT2, E2F3, TGFB1, TNFRSF10B, TYMP, DUSP4, HLA-A, GBP2, TPMT, ST8SIA4, ST3GAL1, CXCL10, IL1B, CEBPD, TRADD, TUBA4A, SLC38A1, SYNE2, MAFF, CASP4, FPR1, IFITM1, S100A12, P2RY10, SPSB1, KYNU, HPSE, GK, CST3, FTL, RAPGEF1, LPIN2, LMNA, TLR7, DTX3L, ATP6V1D, BLOC1S1, MAPK1, RPL30, OAZ2, CD40, TRAF3, SLC43A2, SAT1, FAS, TCF4, GNA15, IFITM2, CNPY3, OAS3, PHKB, NEO1, ACSL1, ST3GAL6, GNG5, RPLP1, SRD5A1, ITGB7, TLR4, PIK3R5, CD44, HLA-B, POLR2L, IRF8, ADAR, GLIPR1, SDC2, PTGER4, LILRB4, MCOLN1, CD2

Column: 41556_2022_1072_MOESM16_ESM.xlsx-c_node_1_decoder_weights-Unnamed_0
Genes (517): KIF22, RPS5, RALBP1, IDI1, UBE2A, SLC35A1, CD86, SELL, BNIP2, PPP1CB, HIF1A, RBPJ, POLRMT, MAT2B, VIPR2, HSP90AA1, CHST12, GNG2, ODC1, ZNF92, MAML2, MIS18BP1, SUMF2, AGMAT, IFIT3, MED11, IRS2, SPHK1, SPRY1, SRP54, MYC, SLC25A4, FN1, GLIPR1, TIMM17A, BIRC2, FKBP1A, CXCL3, CD55, RPS6KA5, PLAUR, HCST, PRKAR1A, UBE2Z, STX8, GBP1, PDIA3, CD151, SIRPB1, GALT, CD3D, SLC30A1, STX11, TNFSF10, TYMP, MED31, EIF4EBP1, IRF1, CAT, GPR65, PIK3CB, TDP1, CSGALNACT1, ZNF606, RALB, IDH3B, EIF2B5, JMJD1C, CYP1B1, IFI35, TGIF1, CXCL2, UBTF, CACNA2D3, RIGI, RAC1, PIK3CD, TYROBP, LRIG1, XBP1, GALNT2, SRGN, AP1S2, CTSS, CKS1B, THBS1, SDCBP, HK1, FCER1G, PSAP, GLRX, DUT, PSENEN, ATP10A, LNPEP, FAR2, CD63, KYNU, PTPRC, SLC39A6, PPP2R5C, ICAM1, H1-2, NUP214, PGLS, ATM, CENPK, STAT1, GPR18, OAT, LONP2, CD79A, BID, RPL14, MX1, ZFP36, HMGB2, CD247, MAP2K7, GLUL, LDLRAP1, GLB1, MAFK, KLF5, TMSB4X, TREM1, SPTBN1, RDH11, GYG1, OASL, RAC2, IL1RN, PPP3R1, PPP1R15A, NOP56, SEC61B, DDB2, ARHGAP10, APBB1IP, ALG6, XPA, DNAJB9, PARP1, PGAM1, HLA-DPA1, VAMP8, CD44, RPL5, PRNP, RAD1, ZMYM2, KLRC1, NR3C1, PMEPA1, SIAH2, CD47, PCF11, RPS3, OAS1, FDPS, STK24, ELOVL5, XCL2, SMC3, RBM5, UBE2E2, TKT, PNP, IFNGR1, CD9, KPNA2, CYSLTR1, TUBB, TAGAP, MEF2C, SH3KBP1, H2AZ1, CD46, PGAP1, AKAP13, RNMT, SLC38A5, B3GAT3, LMNA, HNRNPL, TIMM44, MAN1B1, CHPF2, KLRD1, ATP6V0B, MGST1, PRKCZ, SQSTM1, PFN1, PSAT1, SERPINB2, CTSB, PCM1, RNF125, CDC40, PTTG1, CHST7, PGM1, PICALM, VPS4B, RPL34, IL2RG, RPS19, EBP, ARAP2, H2BC11, CD81, MARCKS, SLC24A4, UBE2F, SOCS3, IL5RA, TNF, EIF2AK2, SLC25A32, RSU1, STX3, IFI27, ISG20, SLC20A1, XCL1, ZNF571, SLC1A5, CERS2, NR4A2, IFITM3, PSMD1, SMARCA5, SMUG1, SKIL, ADSS2, VIM, CD79B, HDAC2, TIMP1, TPM4, NADK, RIT1, SLC2A3, MAPK1, SRSF6, ATF3, SAR1B, DHX9, GCLM, PIK3R5, CHPT1, POLR2L, RAB6A, MAN1A2, PDXK, GNAL, RPS24, PPP2R5A, CALR, IFITM2, GPI, S1PR4, B3GNT5, RTN4, B2M, RHOT1, ATP6V1H, ACSL1, ALDH9A1, TLR2, TUBB2A, IGFBP3, SACM1L, TNRC6A, TNNT1, ACAA1, XPC, USP1, PLA2G7, CD8A, FDFT1, RPS12, TXN, EBF1, RGS1, FYN, ARRB2, PYCARD, DSE, LY86, TPD52, IRF8, PNPLA8, SLBP, TUBA1B, CTSC, BHLHE40, ACTB, PNOC, NMUR1, HLA-DMB, ACP5, PDE4D, P2RY13, ITGAE, MCM7, UBE2G1, RAPGEF1, IFIT1, CCR5, HIP1R, MBOAT7, RGS2, LYZ, KIF13A, TLN1, RAB27A, GRAP, RPA1, SPCS3, ANAPC1, CX3CR1, LIMS1, ADRB2, F2R, CHMP5, EREG, MGLL, PPIL2, IMPDH1, MLH3, PIGT, PMVK, OPN3, RARA, TPMT, TGFBR2, GNGT2, GGCT, H3-3B, HERC5, U2AF2, STX10, SF3A1, CKB, SUMF1, RPS6KB1, MBD4, SLC30A5, IFITM1, ACTR1B, ACTN1, RCOR1, MYO9B, SGPL1, SLC3A2, GNG7, PIK3R1, PRKAA1, RNGTT, PTGER4, EVL, CFLAR, ST6GAL1, GBP4, CTSZ, CCND3, SMS, RBL2, GBP5, NT5C2, GATA2, DDB1, CDKN2D, SIKE1, NFKBIA, PIGX, FBXL5, IFI6, LILRB4, TALDO1, SLC39A3, CXCR4, EXOC5, AKAP9, RRN3, EIF4E, ZBP1, PTGER2, MATK, ST8SIA4, ANXA1, AP2S1, HSPA1B, NEO1, SDC2, FTL, IRF3, TCF4, UBE2J1, RPL30, ZFP36L1, MTMR6, CUL2, SATB1, AP3B1, CD2, VPS37B, BCL2L11, CCNB1, EPS15L1, IDH1, CEPT1, DAB2, CCNT1, USP11, CD8B, CCR7, KIFC3, SGMS2, CNOT2, SEC11A, RPL38, IL7R, GBP2, SEC11C, CXCR3, RPS6KA4, ADA, LPAR6, HSPB1, CXCL16, TNFRSF1A, TBL1X, DBF4, HEBP1, COPB1, UBE2T, CASP4, GEMIN7, CST3, HPSE, LGALS3, TAP1, TUBA4A, OFD1, AMPD2, RAB5A, SUPT16H, TPM3, SCT, MYB, CTSD, TUBA1A, S1PR5, LBR, RGS9, PDE7A, ATP6V1C1, HLA-DQA1, KMO, ISG15, PSME2, IFIT2, MAP2K3, SF3B3, JUNB, HERPUD1, CD274, CCL2, GMPR, TIAM1, RPS6, EIF3A, RNF41, MKRN1, MVD, GAPDH, ADK, SYNE2, CCL4, RPLP1, VPS36, CD74, PLEK, DYNLL1, LMAN1, ARHGAP15, PRKAG1, CNPY3, ACTA2, CYBA, RHOF, CDS2, NXF1, MCM3, TERF1, GSTO1, SPSB1, PMAIP1, EXOC2, TXNIP, IRF2, TNFRSF10B, HLA-B, EZR, SERPING1, RPL3, CTNNA1, HDAC5, RPL10A, HBB, C1GALT1, DUSP4, MGAT1, CHST2

Column: 41556_2022_1072_MOESM17_ESM.xlsx-f_CTRL_cellchat_net-ligand; 41556_2022_1072_MOESM9_ESM.xlsx-CTRL_cellchat_net-ligand
Caption: Results from CellChat
Genes (52): FLT3LG, MPZL1, SELPLG, HLA-DMA, HLA-C, LGALS9, GZMA, HLA-E, HLA-DQB1, HLA-F, ALCAM, LCK, HLA-A, CSF1, BAG6, MDK, PF4, CD99, HLA-DOA, COL9A2, CD69, CLEC2D, ICAM2, HLA-DQA2, ITGB2, HLA-DRB1, NAMPT, SELL, CD22, CDH1, HLA-DOB, SEMA4D, HLA-DPA1, MIF, HLA-DRB5, HLA-DQA1, CCL5, FCER2, HLA-B, SEMA4A, RETN, HLA-DPB1, HLA-DRA, HLA-DMB, ANXA1, CLEC2B, APP, CCL3, TNFSF13B, CD6, IL16, PTPRC

Column: 41556_2022_1072_MOESM17_ESM.xlsx-f_CTRL_cellchat_net-receptor; 41556_2022_1072_MOESM9_ESM.xlsx-CTRL_cellchat_net-receptor
Caption: Results from CellChat
Genes (37): CCR1, LILRB1, CD8A, NUCLEOLIN, CXCR3, MPZL1, KLRC1, CD8B, CD34, CD22, KLRB1, CD44, F2R, TNFRSF17, FLT3, INSR, CD74, KLRG1, CSF1R, FPR1, ALCAM, PILRA, CDH1, SELL, CAP1, TLR4, NCR3, CD99, LRP1, ICAM2, CD72, CD4, CD6, TNFRSF13B, PTPRC, HAVCR2, PLXNB2

Column: 41556_2022_1072_MOESM17_ESM.xlsx-f_CTRL_cellchat_net-pathway_name; 41556_2022_1072_MOESM9_ESM.xlsx-CTRL_cellchat_net-pathway_name
Caption: Results from CellChat
Genes (21): PTPRC, CHDH, APP, FLT3, CD99, CD6, CD22, CDH1, LCK, SELL, MIF, NAMPT, CRYGC, ITGB2, MPZ, SELPLG, IL16, ALCAM, FCER2, SEMA3F, TNFSF13B

Column: 41556_2022_1072_MOESM17_ESM.xlsx-f_P1D1_cellchat_net-ligand; 41556_2022_1072_MOESM17_ESM.xlsx-f_P2D7_cellchat_net-ligand; 41556_2022_1072_MOESM9_ESM.xlsx-P1D1_cellchat_net-ligand; 41556_2022_1072_MOESM9_ESM.xlsx-P2D7_cellchat_net-ligand
Caption: Results from CellChat
Genes (14): ANXA1, HLA-C, HLA-B, HLA-DRB1, LCK, HLA-DPA1, HLA-DOB, HLA-DMA, HLA-DPB1, HLA-F, HLA-DQA2, HLA-A, HLA-DQA1, HLA-DMB

Column: 41556_2022_1072_MOESM17_ESM.xlsx-f_P1D1_cellchat_net-receptor; 41556_2022_1072_MOESM17_ESM.xlsx-f_P2D7_cellchat_net-receptor; 41556_2022_1072_MOESM9_ESM.xlsx-P1D1_cellchat_net-receptor; 41556_2022_1072_MOESM9_ESM.xlsx-P2D7_cellchat_net-receptor
Caption: Results from CellChat
Genes (5): LILRB1, CD8A, CD8B, FPR1, CD4

Column: 41556_2022_1072_MOESM17_ESM.xlsx-f_P1D5_cellchat_net-ligand; 41556_2022_1072_MOESM9_ESM.xlsx-P1D5_cellchat_net-ligand
Caption: Results from CellChat
Genes (17): ESAM, ITGB2, APP, LCK, HLA-DQA1, HLA-DOB, HLA-C, HLA-B, HLA-DPA1, HLA-F, HLA-DMB, HLA-DPB1, HLA-A, HLA-DMA, ICAM2, ANXA1, HLA-DRB1

Column: 41556_2022_1072_MOESM17_ESM.xlsx-f_P1D5_cellchat_net-receptor; 41556_2022_1072_MOESM17_ESM.xlsx-f_P2D5_cellchat_net-receptor; 41556_2022_1072_MOESM9_ESM.xlsx-P1D5_cellchat_net-receptor; 41556_2022_1072_MOESM9_ESM.xlsx-P2D5_cellchat_net-receptor
Caption: Results from CellChat
Genes (9): ESAM, CD4, FPR1, ICAM2, CD8B, CD8A, CD226, CD74, LILRB1

Column: 41556_2022_1072_MOESM17_ESM.xlsx-f_P2D1_cellchat_net-ligand; 41556_2022_1072_MOESM9_ESM.xlsx-P2D1_cellchat_net-ligand
Caption: Results from CellChat
Genes (10): ANXA1, ITGB2, HLA-F, HLA-A, PF4, ICAM2, HLA-B, THBS1, LCK, HLA-C

Column: 41556_2022_1072_MOESM17_ESM.xlsx-f_P2D1_cellchat_net-receptor; 41556_2022_1072_MOESM9_ESM.xlsx-P2D1_cellchat_net-receptor
Caption: Results from CellChat
Genes (7): FPR1, CD8B, CXCR3, CD47, ICAM2, CD36, CD8A

Column: 41556_2022_1072_MOESM17_ESM.xlsx-f_P2D5_cellchat_net-ligand; 41556_2022_1072_MOESM9_ESM.xlsx-P2D5_cellchat_net-ligand
Caption: Results from CellChat
Genes (17): HLA-DRB1, HLA-DQA1, HLA-B, HLA-C, ITGB2, HLA-DMA, HLA-DPA1, HLA-A, ICAM2, HLA-DQA2, ANXA1, LCK, HLA-DMB, HLA-DPB1, ESAM, HLA-F, APP

Column: 41556_2022_1072_MOESM3_ESM.xlsx-Supplementary_Table_1-Unnamed_0
Caption: cell type (Fig. 2d, second row; for all cell types, see Extended Data Fig. **1**)  Supplementary Tables 1–15. Each tab is a Supplementary table, and descriptions and captions are provided in the tabs
Genes (187): MAPK3, HEBP1, CCL28, RGS2, AKT3, DGKA, PRKACA, RASGRF2, PIK3R5, RAMP1, GPR132, PTGER4, PTGIR, CAMK4, CXCR6, CREB1, S1PR1, PLCB2, PTAFR, RGS18, ITPR2, GRK5, PRKAR1A, CCL20, CXCL1, GHRL, ADRB2, RHOG, GPR18, F2R, ARHGEF18, INSL3, CCR5, PTGER2, CNR2, GNAZ, PRKCD, TIAM1, GNB1, HRH2, MAP2K2, PPP3CA, ITSN1, RGS19, PDE4D, ADCY7, RHOC, RAC1, CDK1, CCR6, RASGRP1, PRKACB, CCR2, GNA13, PDE4B, RPS6KA3, C5AR1, FGD2, GPR68, HCAR3, GIPR, PTCH1, GNG2, PRKAR2A, MC1R, TBXA2R, ARHGEF3, ANXA1, PPP3R1, GPR65, PPP3CB, PRKCA, GNB5, GNG5, PIK3CA, PDPK1, CCR1, MGLL, AKAP13, ROCK2, CXCL16, CXCR3, P2RY10, RAF1, HCAR2, P2RY13, CXCL5, NMB, PTGDR, DGKH, PIK3CG, PPP2CB, CXCL3, DGKE, GNA15, VAV3, PDE3B, HRH1, PLCB1, GNAI2, FGD3, RGS9, PIK3R3, C3AR1, RAC2, CXCL10, APP, RHOA, PDE8A, FFAR2, NMUR1, FPR2, RGS1, WNT2B, OXT, ARHGEF9, DGKQ, SCT, GPR55, POMC, CXCR4, CCR7, PRKAR2B, ADM, DAGLB, GNAO1, GNG7, CCL3, AKT1, SOS1, MAPK1, CYSLTR1, ITPR3, OPN3, LPAR1, CXCL2, LPAR6, CXCR5, GPBAR1, KRAS, RHOB, TRIO, GNAL, SOS2, GNGT2, FZD5, GNG11, ARHGEF12, CCL5, PIK3R1, PRKCE, GNB4, ABR, PDE1B, DGKD, RGS17, MAPK7, S1PR4, ROCK1, CCR10, PRKCH, XCL1, XCL2, ADCY9, PF4, PRKCB, LTB4R, RPS6KA1, CX3CR1, AKT2, PPBP, CD55, S1PR3, PNOC, VIPR2, CCL4, GNAQ, PDE7A, CCL2, FGD4, WNT10A, S1PR5, HBEGF, CCR4, KALRN, PREX1, FPR1

Column: 41556_2022_1072_MOESM3_ESM.xlsx-Supplementary_Table_2-Unnamed_0
Caption: cell type (Fig. 2d, second row; for all cell types, see Extended Data Fig. **1**)  Supplementary Tables 1–15. Each tab is a Supplementary table, and descriptions and captions are provided in the tabs
Genes (156): GNG5, LPAR6, PIK3R1, PRKCE, CNR2, AKT2, PRKCB, GNAZ, AKT1, CCL20, OXT, CXCL5, VAV3, RGS17, P2RY10, GPR18, CCR5, PTGER2, AKAP13, RGS18, PTGER4, CCL28, C3AR1, VIPR2, GNG2, PIK3R5, RAMP1, DAGLB, SCT, DGKH, RASGRP1, FGD3, MC1R, HRH1, LPAR1, ARHGEF12, NMUR1, PDE7A, GIPR, CCR6, PRKCD, TRIO, GPR132, HEBP1, GPR65, RGS9, XCL2, ITPR3, PIK3CA, SOS2, APP, CCL5, GNG7, GNA15, PRKCA, ARHGEF18, DGKD, PLCB1, GPR68, CXCR5, PDE8A, F2R, PDE1B, PF4, CXCL16, PLCB2, RASGRF2, TIAM1, PTGIR, CXCL1, CYSLTR1, PREX1, CXCL10, PTAFR, CXCR6, TBXA2R, CCR7, GRK5, ITSN1, ROCK1, ADRB2, HCAR2, GNB5, C5AR1, ANXA1, HRH2, DGKQ, HCAR3, GNB1, FFAR2, RGS19, PIK3CG, GNA13, GNG11, RHOG, ABR, ARHGEF3, PDE4B, CCR10, GNB4, PIK3R3, FPR2, LTB4R, RHOA, DGKA, SOS1, S1PR5, P2RY13, CCR4, GNGT2, RGS1, CXCR4, RAC2, OPN3, RHOB, RGS2, RAC1, CXCL3, INSL3, PTGDR, ADCY7, NMB, S1PR4, ITPR2, GNAI2, FPR1, PNOC, GPR55, FGD4, PDE3B, XCL1, S1PR1, CCR2, PDE4D, ADCY9, POMC, FGD2, GHRL, ROCK2, GPBAR1, PDPK1, GNAQ, KALRN, S1PR3, PRKCH, PPBP, ADM, CXCL2, DGKE, CCR1, ARHGEF9, GNAL, CXCR3, AKT3, MGLL, RHOC

Column: 41556_2022_1072_MOESM3_ESM.xlsx-Supplementary_Table_4-Unnamed_0
Caption: cell type (Fig. 2d, second row; for all cell types, see Extended Data Fig. **1**)  Supplementary Tables 1–15. Each tab is a Supplementary table, and descriptions and captions are provided in the tabs
Genes (33): HERPUD1, CD63, TMSB4X, TCF4, MYC, ALDH2, EZR, PARP1, IRF1, CXCL16, RPL23A, RHOC, NR4A2, IRF8, HLA-DRB1, ISG20, IL2RA, IFITM3, CD72, HSPB1, SRSF7, RPS4X, LMNA, HSP90AA1, BID, ODC1, KYNU, SOCS1, TXNIP, IDI1, CCL4, SLC3A2, FTH1

Column: 41556_2022_1072_MOESM21_ESM.xlsx-b_TRAF6_M_expression_decoder_we-Unnamed_0
Genes (20): CDK1, IKBKG, MAP2K3, NFKB2, TLR8, DUSP4, MAP3K1, DUSP7, PELI1, DUSP6, MEF2C, DUSP3, S100A12, NFKBIA, FOS, MAPKAPK3, RPS6KA1, JUN, MAPK7, MAP2K6

Column: 41556_2022_1072_MOESM21_ESM.xlsx-c_CELL_CELL_C_expression_decode-Unnamed_0
Genes (20): CD47, ACTN1, F11R, PARD3, CD2AP, SIRPG, PTK2B, CTNNA1, SPTAN1, SPTBN1, VASP, MAPK13, CLDN5, CTNND1, CD151, ILK, RSU1, PARVB, ITGB1, LIMS1

Column: 41556_2022_1072_MOESM21_ESM.xlsx-d_TRANSLATION_expression_decode-Unnamed_0
Genes (20): RPL5, RPS25, RPLP1, SEC11C, RPS23, FAM153A, ETF1, RPL10A, RPS4X, SSR3, SEC11A, EIF3A, RPN1, RPS8, RPS29, EIF4EBP1, RPL23A, RPS5, RPL30, RPS24

Column: 41556_2022_1072_MOESM21_ESM.xlsx-f_MHC_CLASS_II_decoder_weights-Unnamed_0
Genes (50): HLA-DPA1, CANX, DYNC1I2, HLA-DRB5, KIF2A, CTSC, DYNC1LI2, CTSD, CTSS, CTSB, KIF23, DYNC2H1, CTSA, SEC31A, HLA-DMB, SEC24D, DCTN5, KIF3C, CTSF, CTSO, KIF22, HLA-DPB1, DCTN4, KIFAP3, HLA-DQA2, SEC24B, HLA-DOB, DNM2, AP1S2, ACTR1B, CLTC, CTSK, ACTR1A, DYNLL1, AP2S1, SAR1B, CTSH, AP2A1, AP1M1, HLA-DRB1, KIF3B, KIF11, AP1G1, SEC23A, DYNC1H1, HLA-DQA1, CD74, SEC24C, DYNLL2, HLA-DMA

Column: 41556_2022_1072_MOESM21_ESM.xlsx-g_SIGNALING_BY_GPCR_decod_weigh-Unnamed_0
Genes (50): CCL28, C5AR1, CCR6, ADM, S1PR3, CXCL10, PRKCH, CXCL3, RGS18, CCL3, LPAR1, CXCL2, RHOB, RHOC, FGD2, GNAZ, PF4, FPR1, PDE7A, RASGRF2, FGD4, PRKCA, P2RY10, S1PR1, CCL2, CAMK4, CXCL16, P2RY13, CXCL1, PDE3B, C3AR1, GPBAR1, SCT, DGKA, CCR1, CCR7, CX3CR1, HBEGF, FPR2, GNG11, HCAR2, WNT10A, GNB4, HCAR3, PTCH1, RGS2, GNG7, MGLL, TRIO, FFAR2
